Paper: PMC11930262
Source: Rummagene, which extracts columns of genes from supplementary tables. Genes are given as human symbols even where the study used another organism, and not in the table's order.

Column: cmar-17-625.nxml-Table_1-Gene_Biomarkers
Genes (7): PTGER3 WTAP TYMS TFR2 PROM2 PGRMC1 IDH2
